Source: Rummagene, which extracts columns of genes from supplementary tables. Genes are given as human symbols even where the study used another organism, and not in the table's order.

Genes (22): KRT20 FAM3D MYO1A PLA2G10 LGALS4 CDH17 AGR3 CYP3A7 TSPAN8 ANXA10 REG4 LYZ TFF1 BTNL8 CTSE CEACAM6 AGR2 SPINK4 ST6GALNAC1 TFF3 VSIG2 TFF2
Column: 41467_2024_46994_MOESM2_ESM.pdf-14-Moffitt

Genes (22): MUC13 SDR16C5 TOX3 CEACAM5 S100P ERBB3 FXYD3 TFF1 TSPAN8 GPRC5A ATP10B AGR2 GPX2 FOXQ1 TFF3 ELF3 ST6GALNAC1 PLS1 LGALS4 CAPN8 CEACAM6 TMEM45B
Column: 41467_2024_46994_MOESM2_ESM.pdf-14-Collison

Genes (29): CALML4 ANKS4B ABHD2 CYP2C18 CRYL1 CLRN3 DOK4 CYP2C19 BTNL8 GIPR AHCYL2 CIDEC CYP4F12 ANXA13 EDN3 B3GALT5 LPCAT4 C11orf86 ATP7B CYP4F3 FUT2 FMN1 CRACD CARD11 FAM3D KY CYP2C9 KALRN IYD
Column: 41467_2024_46994_MOESM2_ESM.pdf-14-Bailey_Pancreatic

Genes (25): MMP11 SPARC POSTN COL5A1 COL5A2 COL1A1 ZNF469 FN1 ITGA11 COL11A1 LUM COL1A2 VCAN GREM1 COMP FAP CDH11 SFRP2 CTHRC1 INHBA COL3A1 THBS2 SULF1 COL10A1 FNDC1
Column: 41467_2024_46994_MOESM2_ESM.pdf-14-Moffitt_1

Genes (24): FGFBP1 SLC2A1 CTSV DHRS9 GPR87 VGLL1 KRT17 SERPINB3 CST6 LY6D KRT15 SPRR1B SPRR3 ANXA8L1 KRT7 AREG SACK1A LEMD1 S100A2 TNS4 SERPINB4 KRT6A SCEL KRT6C
Column: 41467_2024_46994_MOESM2_ESM.pdf-14-Unnamed_0

Genes (20): TMEM253 SMPD3 WSCD2 NPSR1 NHERF4 TSPAN3 TM6SF2 PLA2G10 PHGR1 SLC67A1 MUCL3 MUC17 MYO7B NR1I2 PDE11A SLC25A23 ULK3 NMNAT2 TLDC2 SEMA4G
Column: 41467_2024_46994_MOESM2_ESM.pdf-15-LRRC66

Paper: PMC10980816
